Paper: PMC6031651 (part 2 of 2)
Source: Rummagene, which extracts columns of genes from supplementary tables. Genes are given as human symbols even where the study used another organism, and not in the table's order.

Column: 41467_2018_5010_MOESM7_ESM.xlsx-XPC-negatively_regulate_untreat-Gene_ID
Caption: transcriptional impact of the DNA repair factor XPC. Since XPC is not involved in TC-NER2**5**  Supplementary Data 5
Genes (696): ABAT, ABCA10, ABCC9, ABCD2, ACP6, ACRV1, ACSM3, ACSS3, ACVR1C, ACYP2, ADAM22, ADAM23, ADAMTS3, ADD2, ADGRG2, ADGRG5, ADGRL2, ADM2, AGBL2, AK5, AK9, AKAP3, AKAP6, AKR1C1, AKR1C3, ALDH2, ALPK2, AMIGO1, AMY2B, ANGPT1, ANK3, ANKDD1B, ANKFN1, ANKRD1, ANKRD31, ANO2, ANXA3, AOC2, AOC3, APBB1IP, APLF, APOBEC3F, ARFGEF3, ARHGAP22, ARHGAP28, ARHGAP32, ARHGAP6, ARHGDIB, ARHGEF10, ARHGEF26, ARHGEF3, ARHGEF4, ARMCX2, ATP6V1E2, ATP7B, B3GALT1, BAALC, BCO2, BEND4, BEST1, BEX2, BEX4, BFSP1, BST1, BTBD19, BTG4, C10orf143, C2, C2orf72, C2orf92, C3orf70, C3orf80, C6orf141, CACHD1, CACNG8, CALHM5, CAMK4, CAMKMT, CAPN14, CAPRIN2, CATSPERE, CC2D2A, CCDC169, CCDC180, CCDC30, CCDC62, CCDC69, CCDC8, CCDC88A, CCDC91, CCL28, CCNA1, CD40, CDCP1, CDH18, CDH26, CDH6, CDK14, CDO1, CDON, CDYL2, CEACAM19, CENPV, CES3, CFAP263, CFAP36, CFAP43, CFAP53, CFAP58, CFAP91, CGREF1, CHAC2, CHD7, CHMP4C, CHRDL1, CHRM2, CHST2, CHST6, CLCA2, CLEC12B, CLEC2B, CLGN, CLHC1, CLIC2, CLIP3, CLMN, CLN8, CLYBL, CMAS, CNRIP1, COBLL1, COLGALT2, COLQ, CORO2B, CPEB1, CRACD, CRISPLD1, CRYBB2, CSRNP3, CTDSPL, CTH, CTSB, CTTNBP2, CYFIP2, CYP27C1, CYP2R1, CYP39A1, DACT1, DCLK1, DCLK2, DCN, DCST2, DDB2, DENND2C, DISP2, DLG3, DLL3, DLX4, DMGDH, DNAH14, DNAH7, DNAI3, DNAJC12, DNHD1, DNM3, DOCK4, DTNA, DYNC2LI1, DYSF, E2F5, EDA2R, EDIL3, EDN1, EEIG2, EFS, EGLN3, EHD3, ELMOD1, EMB, EML6, ENDOD1, ENOSF1, EPCAM, ERBIN, ERICH1, ERICH2, ERICH6, ERLEC1, ESM1, ESRP1, ESYT3, ETV6, EVA1A, EXO5, EYA4, EYS, F2RL1, F8, FABP4, FAM133A, FAM13A, FAM153A, FAM169A, FAM221A, FAM86B1, FAM89A, FANCF, FBXO16, FBXO25, FBXO27, FGF13, FHOD3, FLG, FMN1, FOXG1, FREM1, FREM2, FRY, FUT4, FZD3, GABBR1, GABRR2, GALNT12, GALNT16, GAP43, GAREM1, GCNT4, GDF6, GDNF, GEM, GFPT2, GGACT, GJB3, GLIPR1, GLS2, GLYATL1, GNAL, GNG11, GNG2, GOLGA7B, GPLD1, GPR75, GPRIN3, GPSM3, GRB10, GRIN2A, GRIP1, GSPT2, GSTM4, GTF2H2, GYPE, HAAO, HCLS1, HECW1, HFM1, HHIP, HLA-DPA1, HLA-DPB1, HMCN1, HOGA1, HOMER1, HOMER2, HOXA10, HOXA2, HOXA7, HOXA9, HOXB8, HOXB9, HOXC8, HOXD13, HSD17B8, HTATIP2, HTR7, HYDIN, IGSF10, IGSF3, IL17RD, IL18, IL18R1, IL20RB, IL22RA1, IL31RA, IL33R, IL7, INHBB, INHBE, INTS6L, IRF6, ITGA1, ITGA10, ITGA11, ITGA2, ITPR1, JAK3, JMY, JPH1, KALRN, KCNAB2, KCNAB3, KCNB1, KCND3, KCNG3, KCNIP3, KCNJ8, KCNMB4, KCNS1, KIAA1328, KIAA1549L, KIF5C, KSR1, LARGE1, LAYN, LCP1, LGALSL, LGR4, LIN28B, LIN7A, LMO4, LONRF3, LOXL3, LPCAT2, LRCH2, LRRC17, LRRC36, LRRC63, LRRC71, LRRC8B, LRRC8C, LRRIQ1, LRRK2, LTA, LURAP1, LURAP1L, LXN, LYN, LYPD1, LYRM1, LYSMD2, MACROH2A2, MAGEC1, MAGEC2, MAL2, MAN1A1, MAN1C1, MANEAL, MANSC1, MAP2, MAP3K15, MAP3K7CL, MAP6, MARCHF1, MARK1, MAST4, MCIDAS, MCOLN2, MCOLN3, MCTP1, MECOM, MEI1, MEIS1, MERTK, MGAT4A, MICU3, MID2, MKRN3, MKX, MLLT3, MLPH, MME, MMP16, MROH8, MRPL35, MRPL53, MSH4, MSI2, MSRA, MTIF2, MTSS1, MTTP, MTUS1, MUC20, MUCL3, MYEF2, MYH15, MYH3, MYO3B, NALF1, NAT2, NCR3LG1, NDNF, NDST3, NEGR1, NEK11, NETO2, NEUROD1, NHLH2, NHSL2, NKX6-1, NLRP2, NMU, NNMT, NOG, NOMO3, NOVA2, NPIPB15, NPL, NPTXR, NRG2, NTNG2, NUDT7, NUP210, NUP62CL, ODF2L, OR51B4, OR51B5, ORAI3, P2RY1, PABPC1L, PAGE1, PAIP2B, PAK3, PALD1, PAPPA2, PATE2, PATL2, PCDHB15, PCDHGB4, PCLO, PCOLCE2, PCYT1B, PDE11A, PDE4D, PDE5A, PDE8B, PDGFRL, PDK3, PEG10, PELI2, PHF3, PI15, PIGF, PKIA, PLA2G4C, PLAAT1, PLAG1, PLCH1, PLCL1, PLCL2, PLEKHB1, PLPP2, PMFBP1, POLN, POU2F2, PPEF1, PPFIA2, PPFIBP2, PPM1B, PPM1E, PPM1L, PPP1R21, PPP1R9A, PPP2R2B, PPP4R4, PRKAR2B, PRKCH, PRKCZ, PRKD1, PROM1, PRPH, PRR16, PRRG4, PSME4, PSTPIP2, PTAFR, PTCH2, PTPN22, PTPRO, PTX3, PURG, RAB39B, RAD21L1, RASGRP1, RASSF2, RCAN1, REPS2, RGPD8, RGS17, RHOBTB3, RIMS1, RIMS4, RLN1, RLN2, RNF112, RPS6KA6, RRAGD, RTL5, RTN4, RUNDC3B, RUNX3, S1PR1, SACK1B, SAMD5, SCAND3, SCG5, SCN2A, SCN3A, SCN3B, SCN5A, SCN9A, SCUBE3, SEC11C, SEPTIN3, SERINC5, SERPINA1, SERPINB7, SERTAD2, SERTAD3, SGCE, SGK1, SGTB, SH3BGR, SH3BGRL2, SHC3, SKAP2, SLAIN1, SLC16A10, SLC16A12, SLC1A1, SLC1A3, SLC1A4, SLC22A15, SLC25A27, SLC26A4, SLC2A10, SLC2A13, SLC30A3, SLC39A8, SLC46A1, SLC4A5, SLC6A15, SLC6A16, SLC6A17, SLC6A6, SLC7A2, SLC9A9, SLC9C1, SLCO1A2, SMN2, SNAP25, SNCA, SNPH, SNX10, SNX18, SNX22, SOBP, SORL1, SORT1, SP140, SP5, SPATA6L, SPECC1, SPP1, SRPX, SSTR1, ST6GAL1, ST6GALNAC3, ST8SIA6, STAC2, STEAP1, STEAP2, STK32A, STK33, STON1, STX3, STXBP2, SVIP, SYBU, SYCE2, SYPL2, SYT14, TAFA2, TAS2R30, TAS2R43, TBC1D8B, TCEA3, TCEAL8, TCF24, TCF4, TCP10L, TDO2, TDRD6, TDRP, TENM2, TENT5D, TERB1, TESMIN, TET1, TEX14, TEX15, TGFA, THBS4, THSD7A, TIE1, TIMP4, TLE3, TLR6, TLX2, TMC7, TMEM117, TMEM132D, TMEM220, TMEM35A, TMOD2, TNFRSF11B, TPD52, TPH1, TRAM1L1, TRHDE, TRIM9, TRMT9B, TRPC3, TRPV3, TSC22D3, TSGA10, TSPAN1, TSPAN19, TTC12, TTLL3, TTLL9, TUB, TUBB4A, UBE4B, UGT3A2, VAV1, VLDLR, VSIG10L, VSTM1, WDR72, WNK3, WNK4, WT1, XKR3, XKR6, ZBBX, ZBTB10, ZBTB8B, ZCWPW1, ZDHHC11, ZFP2, ZFP28, ZFP36L2, ZIC5, ZIK1, ZNF10, ZNF132, ZNF135, ZNF140, ZNF141, ZNF233, ZNF239, ZNF30, ZNF32, ZNF320, ZNF391, ZNF396, ZNF429, ZNF43, ZNF439, ZNF470, ZNF485, ZNF486, ZNF491, ZNF550, ZNF569, ZNF570, ZNF573, ZNF582, ZNF607, ZNF676, ZNF681, ZNF697, ZNF701, ZNF711, ZNF737, ZNF761, ZNF793, ZNF844, ZNF845, ZNF846, ZNF850, ZNF878, ZNF891, ZNF90, ZNF93, ZSCAN18, ZSWIM5

Column: 41467_2018_5010_MOESM7_ESM.xlsx-XPC-negatively_regulate_untreat-Gene_name
Caption: transcriptional impact of the DNA repair factor XPC. Since XPC is not involved in TC-NER2**5**  Supplementary Data 5
Genes (705): ABAT, ABCA10, ABCC9, ABCD2, ACP6, ACRV1, ACSM3, ACSS3, ACVR1C, ACYP2, ADAM22, ADAM23, ADAMTS3, ADD2, ADGRG2, ADGRG5, ADGRL2, ADM2, AGBL2, AK5, AK9, AKAP3, AKAP6, AKR1C1, AKR1C3, ALDH2, ALPK2, AMIGO1, AMY2B, ANGPT1, ANK3, ANKDD1B, ANKFN1, ANKRD1, ANKRD31, ANO2, ANXA3, AOC2, AOC3, APBB1IP, APLF, APOBEC3F, ARFGEF3, ARHGAP22, ARHGAP28, ARHGAP32, ARHGAP6, ARHGDIB, ARHGEF10, ARHGEF26, ARHGEF3, ARHGEF4, ARMCX2, ASB3, ATP6V1E2, ATP7B, B3GALT1, BAALC, BCO2, BEND4, BEST1, BEX2, BEX4, BFSP1, BST1, BTBD19, BTG4, C10orf143, C2, C2orf72, C2orf92, C3orf70, C3orf80, C6orf141, CACHD1, CACNG8, CALHM5, CAMK4, CAMKMT, CAPN14, CAPRIN2, CATSPERE, CC2D2A, CC2D2B, CCDC169, CCDC180, CCDC30, CCDC62, CCDC69, CCDC8, CCDC88A, CCDC91, CCL28, CCNA1, CD40, CDCP1, CDH18, CDH26, CDH6, CDK14, CDO1, CDON, CDYL2, CEACAM19, CENPV, CES3, CFAP263, CFAP36, CFAP43, CFAP53, CFAP58, CFAP91, CGREF1, CHAC2, CHD7, CHMP4C, CHRDL1, CHRM2, CHST2, CHST6, CLCA2, CLEC12B, CLEC2B, CLGN, CLHC1, CLIC2, CLIP3, CLMN, CLN8, CLYBL, CMAS, CNRIP1, COBLL1, COLGALT2, COLQ, CORO2B, CPEB1, CRACD, CRISPLD1, CRYBB2, CSRNP3, CTDSPL, CTH, CTSB, CTTNBP2, CYFIP2, CYP27C1, CYP2R1, CYP39A1, DACT1, DCLK1, DCLK2, DCN, DCST2, DDB2, DENND2C, DISP2, DLG3, DLL3, DLX4, DMGDH, DNAH14, DNAH7, DNAI3, DNAJC12, DNHD1, DNM3, DOCK4, DTNA, DYNC2LI1, DYSF, E2F5, EDA2R, EDIL3, EDN1, EEIG2, EFS, EGLN3, EHD3, ELMOD1, EMB, EML6, ENDOD1, ENOSF1, EPCAM, ERBIN, ERICH1, ERICH2, ERICH6, ERLEC1, ESM1, ESRP1, ESYT3, ETV6, EVA1A, EXO5, EYA4, EYS, F2RL1, F8, FABP4, FAM133A, FAM13A, FAM153A, FAM169A, FAM221A, FAM86B1, FAM89A, FANCF, FBXO16, FBXO25, FBXO27, FGF13, FHOD3, FLG, FMN1, FOXG1, FREM1, FREM2, FRY, FUT4, FZD3, GABBR1, GABRR2, GALNT12, GALNT16, GAP43, GAREM1, GCNT4, GDF6, GDNF, GEM, GFPT2, GGACT, GJB3, GLIPR1, GLS2, GLYATL1, GNAL, GNG11, GNG2, GOLGA7B, GPLD1, GPR179, GPR75, GPRIN3, GPSM3, GRB10, GRIN2A, GRIP1, GSPT2, GSTM4, GTF2H2, GYPE, HAAO, HCLS1, HECW1, HFM1, HHIP, HLA-DPA1, HLA-DPB1, HMCN1, HOGA1, HOMER1, HOMER2, HOXA10, HOXA2, HOXA7, HOXA9, HOXB8, HOXB9, HOXC8, HOXD13, HSD17B8, HTATIP2, HTR7, HYDIN, IGSF10, IGSF3, IL17RD, IL18, IL18R1, IL20RB, IL22RA1, IL31RA, IL33R, IL7, INHBB, INHBE, INTS6L, IRF6, ITGA1, ITGA10, ITGA11, ITGA2, ITPR1, JAK3, JMY, JPH1, KALRN, KCNAB2, KCNAB3, KCNB1, KCND3, KCNG3, KCNIP3, KCNJ8, KCNMB4, KCNS1, KIAA1328, KIAA1549L, KIF5C, KSR1, LARGE1, LAYN, LCP1, LGALSL, LGR4, LIN28B, LIN7A, LMO4, LONRF3, LOXL3, LPCAT2, LRCH2, LRRC17, LRRC36, LRRC63, LRRC71, LRRC8B, LRRC8C, LRRIQ1, LRRK2, LTA, LURAP1, LURAP1L, LXN, LYN, LYPD1, LYRM1, LYSMD2, MACF1, MACROH2A2, MAGEC1, MAGEC2, MAL2, MAN1A1, MAN1C1, MANEAL, MANSC1, MAP2, MAP3K15, MAP3K7CL, MAP6, MARCHF1, MARK1, MAST4, MCIDAS, MCOLN2, MCOLN3, MCTP1, MECOM, MEI1, MEIS1, MERTK, MGAT4A, MICU3, MID2, MKRN3, MKX, MLLT3, MLPH, MME, MMP16, MRM1, MROH8, MRPL35, MRPL53, MSH4, MSI2, MSRA, MTIF2, MTSS1, MTTP, MTUS1, MUC20, MUCL3, MYEF2, MYH15, MYH3, MYO3B, NALF1, NAT2, NCR3LG1, NDNF, NDST3, NEGR1, NEK11, NETO2, NEUROD1, NHLH2, NHSL2, NKX6-1, NLRP2, NMU, NNMT, NOG, NOMO3, NOVA2, NPIPB15, NPL, NPTXR, NRG2, NTNG2, NUDT7, NUP210, NUP62CL, ODF2L, OR51B4, OR51B5, ORAI3, P2RY1, PABPC1L, PAGE1, PAIP2B, PAK3, PALD1, PALM2AKAP2, PAPPA2, PATE2, PATL2, PCDHB15, PCDHGB4, PCLO, PCOLCE2, PCYT1B, PDE11A, PDE4D, PDE5A, PDE8B, PDGFRL, PDK3, PEG10, PELI2, PHF3, PI15, PIGF, PKIA, PLA2G4C, PLAAT1, PLAG1, PLCH1, PLCL1, PLCL2, PLEKHB1, PLPP2, PMFBP1, POLN, POU2F2, PPEF1, PPFIA2, PPFIBP2, PPM1B, PPM1E, PPM1L, PPP1R21, PPP1R9A, PPP2R2B, PPP4R4, PRKAR2B, PRKCH, PRKCZ, PRKD1, PROM1, PRPH, PRR16, PRRG4, PSME4, PSTPIP2, PTAFR, PTCH2, PTPN22, PTPRO, PTX3, PURG, RAB39B, RAD21L1, RASGRP1, RASSF2, RCAN1, RDM1, REPS2, RGPD8, RGS17, RHOBTB3, RIMS1, RIMS4, RLN1, RLN2, RNF112, RPS6KA6, RRAGD, RTL5, RTN4, RUNDC3B, RUNX3, S1PR1, SACK1B, SAMD5, SCAND3, SCG5, SCN2A, SCN3A, SCN3B, SCN5A, SCN9A, SCUBE3, SEC11C, SERINC5, SERPINA1, SERPINB7, SERTAD2, SERTAD3, SGCE, SGK1, SGTB, SH3BGR, SH3BGRL2, SHC3, SKAP2, SLAIN1, SLC16A10, SLC16A12, SLC1A1, SLC1A3, SLC1A4, SLC22A15, SLC25A27, SLC26A4, SLC2A10, SLC2A13, SLC30A3, SLC39A8, SLC46A1, SLC4A5, SLC6A15, SLC6A16, SLC6A17, SLC6A6, SLC7A2, SLC9A9, SLC9C1, SLCO1A2, SMN2, SNAP25, SNCA, SNPH, SNX10, SNX18, SNX22, SOBP, SORL1, SORT1, SP140, SP5, SPATA6L, SPECC1, SPMAP1, SPP1, SRPX, SRSF8, SSTR1, ST6GAL1, ST6GALNAC3, ST8SIA6, STAC2, STEAP1, STEAP2, STK32A, STK33, STON1, STX3, STXBP2, SVIP, SYBU, SYCE2, SYPL2, SYT14, TAFA2, TAS2R30, TAS2R43, TBC1D8B, TCEA3, TCEAL8, TCF24, TCF4, TCP10L, TDO2, TDRD6, TDRP, TENM2, TENT5D, TERB1, TESMIN, TET1, TEX14, TEX15, TGFA, THBS4, THSD7A, TIE1, TIMP4, TLE3, TLR6, TLX2, TMC7, TMEM117, TMEM132D, TMEM220, TMEM35A, TMOD2, TNFRSF11B, TPD52, TPH1, TRAM1L1, TRHDE, TRIM9, TRMT9B, TRPC3, TRPV3, TSC22D3, TSGA10, TSPAN1, TSPAN19, TTC12, TTLL3, TTLL9, TUB, TUBB4A, TXNIP, UBE4B, UGT3A2, VAV1, VLDLR, VSIG10L, VSTM1, WDR72, WNK3, WNK4, WT1, XKR3, XKR6, ZBBX, ZBTB10, ZBTB8B, ZCWPW1, ZDHHC11, ZFP2, ZFP28, ZFP36L2, ZIC5, ZIK1, ZNF10, ZNF132, ZNF135, ZNF140, ZNF141, ZNF233, ZNF239, ZNF30, ZNF32, ZNF320, ZNF391, ZNF396, ZNF429, ZNF43, ZNF439, ZNF470, ZNF485, ZNF486, ZNF491, ZNF550, ZNF569, ZNF570, ZNF573, ZNF582, ZNF607, ZNF676, ZNF681, ZNF697, ZNF701, ZNF711, ZNF737, ZNF761, ZNF793, ZNF844, ZNF845, ZNF846, ZNF850, ZNF878, ZNF891, ZNF90, ZNF93, ZSCAN18, ZSWIM5

Column: 41467_2018_5010_MOESM7_ESM.xlsx-XPC-positively_regulate_untreat-Gene_ID
Caption: transcriptional impact of the DNA repair factor XPC. Since XPC is not involved in TC-NER2**5**  Supplementary Data 5
Genes (636): ABCC3, ABCG2, ACKR3, ACSL5, ACTG2, ADAM12, ADAM21, ADAM28, ADAM32, ADAM33, ADAMTS15, ADAMTS4, ADGRE1, ADGRL3, ADNP2, AFAP1L1, ALDH1A3, AMOTL1, ANK1, ANKRD30B, ANKRD55, ANO3, ANXA10, APOBEC3G, APOL1, APOL3, APOL6, APOM, AQP3, ARHGAP42, ARL10, ARL4C, ARL4D, ARNT2, ARRB1, ARSD, ARSI, ASPHD1, ATOH8, ATP1B2, ATP6V0A4, ATP9B, BAMBI, BATF3, BCL11B, BDKRB1, BEX1, BGN, BICDL1, BIRC3, BIRC5, BMP4, BRF2, BST2, C10orf105, C14orf132, C16orf95, C1QTNF1, C1orf54, C3, C4orf54, C7orf57, C9orf72, CA12, CA9, CACNA2D3, CADM1, CAMK2A, CARD6, CASP10, CAVIN2, CBX4, CCDC149, CCDC25, CCR4, CD14, CD33, CD82, CDCA2, CDH10, CDH12, CDH4, CDH5, CDK18, CDSN, CELF2, CELSR1, CFAP47, CGNL1, CHAMP1, CHCHD10, CHFR, CHMP7, CHPF2, CHRM3, CINP, CLDN4, CLDN7, CLEC11A, CLTRN, CNN1, CNTN5, COCH, COL18A1, COL3A1, COL4A1, COL4A2, COL5A1, COL5A3, COL6A3, COL8A1, CPQ, CPS1, CREB3L2, CREB5, CRYAB, CSMD3, CTDP1, CTSF, CTSK, CTSS, CXCL1, CXCL8, CYB561, CYP1A1, CYP1B1, CYP51A1, CYSRT1, DCAKD, DCHS1, DCT, DDHD2, DDN, DDO, DDX60, DENND1A, DGKB, DGKI, DHRS2, DIO2, DIPK1B, DISP1, DLL1, DLX3, DMKN, DNAH3, DNAJC15, DNER, DNM1, DOCK2, DOCK5, DPP4, DPP7, DPYSL3, DSP, DTX3L, DUSP10, DUSP4, DYNLT5, EBF1, EBF2, ECHDC3, EDARADD, EFEMP1, EFNB3, ELAVL2, ELOVL3, EMILIN1, ENDOU, ENPP2, EPB41L4B, EPHA3, EPHA6, EPHX1, EPSTI1, EREG, ERICH5, ESCO2, EXTL3, F2RL2, FAM180A, FAM241B, FARP2, FAT3, FBLIM1, FBLN5, FBLN7, FBXO32, FBXO36, FCGRT, FDPS, FGFR1, FGFR3, FKBP1B, FKBP2, FLRT2, FN1, FN3K, FN3KRP, FNDC4, FNTA, FOLR3, FOS, FOXF1, FOXL2, FOXL2NB, FOXN3, FRMD4B, FRZB, FUT1, FZD4, GABRA3, GABRE, GALNT5, GALNTL6, GCNT1, GIMAP2, GJA1, GLIPR2, GLP2R, GMPR, GNAZ, GNG4, GPAT4, GPM6A, GPR137B, GPR156, GPR37, GPR4, GPRASP2, GPX7, GREM1, GRHL3, GRIK2, GSDMD, GSTM2, HBD, HCN2, HERC5, HERC6, HES1, HLF, HMBOX1, HMGCS1, HNMT, HOOK3, HPSE, HR, HSPA2, HSPB6, HTRA1, ICAM1, ID2, IFI27, IFI6, IGFBP7, IKBKB, IL17D, IL1A, IL1B, IL1RAPL2, IL32, IL4R, IL6, ILDR2, IMPG2, INA, INHBA, INSIG1, INTS9, IRGM, ITGB3, ITPKB, JPT1, KANK1, KASH5, KAT6A, KBTBD11, KCNJ6, KCNT2, KCTD12, KCTD9, KIT, KLF11, KLF13, KLF4, KRT33B, KRT7, KYNU, LAMA1, LAMA4, LCTL, LEF1, LEPROTL1, LGI2, LIMS2, LINC02798, LMX1B, LOC124903372, LOXL2, LOXL4, LPAR5, LRATD2, LRIG1, LRP4, LRRC15, LRRC2, LRRC34, LRRC7, LRRC75A, LSM1, LVRN, LY6K, LYPD5, LZTS1, MAGEE1, MAK16, MAP1A, MAP3K8, MAP7, MAPT, MATN2, MBD5, MBOAT1, MBP, MCF2L2, MED20, MEIOC, MEX3B, MFAP4, MGAM, MOXD1, MPP2, MPV17L, MPZL3, MRAS, MSMO1, MSX2, MT1E, MUSK, MX2, MYH2, MYLK, MYT1, NAA60, NANOS1, NAP1L5, NCAM2, NCK2, NDRG1, NDRG2, NDUFAF8, NDUFB2, NEURL1B, NFATC2, NFIA, NGEF, NGFR, NHLRC1, NKX2-2, NLGN1, NLRP3, NMB, NPAS2, NPR3, NPY1R, NRK, NRN1, NTNG1, NUP85, NXF3, NXN, NXPH3, NYNRIN, OAS1, OAS2, OASL, OCIAD2, OSBPL10, OTUD7A, P2RX5, P2RX7, P4HA3, PABPC4L, PAG1, PALM3, PALMD, PAPLN, PAQR8, PARP12, PARP14, PASK, PBK, PBX1, PCDH10, PCDH18, PCDHB10, PCDHB13, PCDHB14, PCDHB2, PCDHB3, PCDHB7, PCDHB8, PCDHB9, PCDHGA12, PCDHGB7, PCSK9, PDE7B, PDGFB, PDGFC, PDGFD, PDLIM3, PDZD2, PER2, PGF, PHF21B, PHKA1, PID1, PIEZO2, PKP2, PLA2R1, PLAAT4, PLAT, PLAU, PLCB1, PLEKHA2, PLEKHG4B, PLP1, PLPPR4, PMEPA1, PMP22, PNMA2, PODXL, PODXL2, POMK, POSTN, POU3F1, POU3F2, POU3F3, PPP1R14B, PPP1R1C, PPP1R36, PPP1R3G, PPP2CB, PPP2R2A, PRAC2, PRDM1, PRKAG2, PRKG1, PRSS12, PRSS23, PRSS3, PRTFDC1, PRUNE2, PSG1, PSG5, PSMG2, PTGER2, PTGFRN, PTGS1, PTGS2, PTK7, PTN, PTPRE, RAB20, RAB36, RAB38, RAB39A, RAB6B, RABL3, RAET1E, RALYL, RAP1GAP2, RASA3, RASGRP3, RASL11B, RBFA, RBP7, RBPMS, RCHY1, REPIN1, RETREG1, RGCC, RHBDL2, RHEBL1, RHOF, RHOJ, RIPOR2, RNF157, ROBO1, ROR1, RPL38, RSAD2, RTL8B, RYR2, S100A2, S1PR5, SACK1H, SALL2, SALL4, SAMD10, SAMD9L, SARDH, SBSPON, SCG2, SDC2, SDK1, SEC14L6, SEMA5A, SEMA6A, SERPINB2, SERPING1, SEZ6, SH2D1B, SH3RF3, SH3TC2, SHISA2, SHROOM2, SHROOM3, SIPA1L2, SKAP1, SLC12A8, SLC16A14, SLC16A4, SLC16A6, SLC16A9, SLC19A3, SLC25A37, SLC2A5, SLC38A4, SLC40A1, SLC43A2, SLC66A2, SLC7A5, SMAD9, SMARCD3, SMIM19, SNTB1, SOAT2, SOX4, SOX9, SP6, SPHK1, SPOCK1, SPRY4, SPTLC3, ST3GAL1, ST6GALNAC2, ST6GALNAC5, STAP2, STAT4, STAT5A, STC1, STC2, STK32B, STOX2, STX11, SVIL, SYCP2L, SYNE3, TAS2R10, TBX15, TCF7, TEK, TENT5A, TFR2, TGFBI, TGFBR2, THRB, THSD7B, TIMP2, TIMP3, TINAGL1, TLR4, TM2D2, TMEM130, TMEM140, TMEM229B, TMEM255A, TMEM47, TMSB15A, TNFAIP2, TNFRSF9, TNFSF18, TNS3, TOX, TP73, TPK1, TRANK1, TRERF1, TRIM22, TRIM61, TRPC6, TSPAN13, TSPAN14, TTYH2, TUBA4A, TUBB2B, TWIST1, TWIST2, TXNL4A, UBXN8, ULK2, UNC13D, UPP1, VCAM1, VDR, VEGFB, VGLL2, VWF, WNT5A, WWC3, XIRP2, XPC, XPO4, ZC4H2, ZFAT, ZFP92, ZFYVE21, ZKSCAN7, ZNF236, ZNF256, ZNF395, ZNF418, ZNF425, ZNF525, ZNF585A, ZNF597, ZNF608, ZNF610, ZNF662, ZNF703, ZNF71, ZNF813, ZNF860, ZNF880

Column: 41467_2018_5010_MOESM7_ESM.xlsx-XPC-positively_regulate_untreat-Gene_name
Caption: transcriptional impact of the DNA repair factor XPC. Since XPC is not involved in TC-NER2**5**  Supplementary Data 5
Genes (642): ABCC3, ABCG2, ACKR3, ACSL5, ACTG2, ADAM12, ADAM21, ADAM28, ADAM32, ADAM33, ADAMTS15, ADAMTS4, ADGRE1, ADGRL3, ADNP2, AFAP1L1, ALDH1A3, AMOTL1, ANK1, ANKRD30B, ANKRD55, ANO3, ANXA10, APOBEC3G, APOL1, APOL3, APOL6, APOM, AQP3, ARHGAP42, ARL10, ARL4C, ARL4D, ARNT2, ARRB1, ARSD, ARSI, ASPHD1, ATOH8, ATP1B2, ATP6V0A4, ATP9B, BAMBI, BATF3, BCL11B, BDKRB1, BEX1, BGN, BICDL1, BIRC3, BIRC5, BMP4, BRF2, BST2, C10orf105, C14orf132, C16orf95, C1QTNF1, C1orf54, C3, C7orf57, C9orf72, CA12, CA9, CACNA2D3, CADM1, CAMK2A, CARD6, CASP10, CAVIN2, CBX4, CCDC149, CCDC25, CCR4, CD14, CD33, CD82, CDCA2, CDH10, CDH12, CDH4, CDH5, CDK18, CDSN, CELF2, CELSR1, CFAP47, CGNL1, CHAMP1, CHCHD10, CHFR, CHMP7, CHPF2, CHRM3, CINP, CLDN4, CLDN7, CLEC11A, CLTRN, CNN1, CNTN5, COCH, COL18A1, COL3A1, COL4A1, COL4A2, COL5A1, COL5A3, COL6A3, COL8A1, CPQ, CPS1, CREB3L2, CREB5, CRYAB, CSMD3, CTDP1, CTSF, CTSK, CTSS, CXCL1, CXCL8, CYB561, CYP1A1, CYP1B1, CYP51A1, CYSRT1, DACH1, DCAKD, DCHS1, DCT, DDHD2, DDN, DDO, DDX60, DENND1A, DGKB, DGKI, DHRS2, DIO2, DIPK1B, DISP1, DLL1, DLX3, DMKN, DNAH3, DNAJC15, DNER, DNM1, DOCK2, DOCK5, DPP4, DPP7, DPYSL3, DSP, DTX3L, DUSP10, DUSP4, DYNLT5, EBF1, EBF2, ECHDC3, EDARADD, EFEMP1, EFNB3, ELAVL2, ELOVL3, EMILIN1, ENDOU, ENPP2, EPB41L4B, EPHA3, EPHA6, EPHX1, EPSTI1, EREG, ERICH5, ESCO2, EXTL3, F2RL2, FAM180A, FAM241B, FARP2, FAT3, FBLIM1, FBLN5, FBLN7, FBXO32, FBXO36, FCGRT, FDPS, FGFR1, FGFR3, FKBP1B, FKBP2, FLRT2, FN1, FN3K, FN3KRP, FNDC4, FNTA, FOLR3, FOS, FOXF1, FOXL2, FOXL2NB, FOXN3, FRMD4B, FRZB, FUT1, FZD4, GABRA3, GABRE, GABRQ, GALNT5, GALNTL6, GCNT1, GIMAP2, GJA1, GLIPR2, GLP2R, GMPR, GNAZ, GNG4, GPAT4, GPM6A, GPR137B, GPR156, GPR37, GPR4, GPRASP2, GPX7, GREM1, GRHL3, GRIK2, GSDMD, GSTM2, HBD, HCN2, HERC5, HERC6, HES1, HLF, HMBOX1, HMGCS1, HNMT, HOOK3, HPSE, HR, HSPA2, HSPB6, HTRA1, ICAM1, ID2, IFI27, IFI6, IGFBP7, IKBKB, IL17D, IL1A, IL1B, IL1RAPL2, IL32, IL4R, IL6, ILDR2, IMPG2, INA, INHBA, INSIG1, INTS9, IRGM, ITGB3, ITPKB, JPT1, KANK1, KASH5, KAT6A, KBTBD11, KCNJ6, KCNT2, KCTD12, KCTD9, KIT, KLF11, KLF13, KLF4, KRT33B, KRT7, KYNU, LAMA1, LAMA4, LCTL, LEF1, LEPROTL1, LGI2, LIMS2, LMX1B, LOXL2, LOXL4, LPAR5, LRATD2, LRIG1, LRP4, LRRC15, LRRC2, LRRC34, LRRC7, LRRC75A, LSM1, LVRN, LY6K, LYPD5, LZTS1, MAGEE1, MAK16, MAP1A, MAP3K8, MAP7, MAPT, MATN2, MBD5, MBOAT1, MBP, MCF2L2, MED20, MEIOC, MEX3B, MFAP4, MGAM, MOXD1, MPP2, MPV17L, MPZL3, MRAS, MSMO1, MSX2, MT-ATP8, MT-ND3, MT1E, MUSK, MX2, MYH2, MYLK, MYT1, NAA60, NANOS1, NAP1L5, NBPF11, NCAM2, NCK2, NDRG1, NDRG2, NDUFAF8, NDUFB2, NEURL1B, NFATC2, NFIA, NGEF, NGFR, NHLRC1, NKX2-2, NLGN1, NLRP3, NMB, NPAS2, NPR3, NPY1R, NRK, NRN1, NTNG1, NUP85, NXF3, NXN, NXPH3, NYNRIN, OAS1, OAS2, OASL, OCIAD2, OSBPL10, OTUD7A, P2RX5, P2RX7, P4HA3, PABPC4L, PAG1, PALM3, PALMD, PAPLN, PAQR8, PARP12, PARP14, PASK, PBK, PBX1, PCDH10, PCDH18, PCDHB10, PCDHB13, PCDHB14, PCDHB16, PCDHB2, PCDHB3, PCDHB7, PCDHB8, PCDHB9, PCDHGA12, PCDHGB7, PCSK9, PDE10A, PDE7B, PDGFB, PDGFC, PDGFD, PDLIM3, PDZD2, PER2, PGF, PHF21B, PHKA1, PID1, PIEZO2, PKP2, PLA2R1, PLAAT4, PLAT, PLAU, PLCB1, PLEKHA2, PLEKHG4B, PLP1, PLPPR4, PMEPA1, PMP22, PNMA2, PODXL, PODXL2, POMK, POSTN, POU3F1, POU3F2, POU3F3, PPP1R14B, PPP1R1C, PPP1R36, PPP1R3G, PPP2CB, PPP2R2A, PRAC2, PRDM1, PRKAG2, PRKG1, PRSS12, PRSS23, PRSS3, PRTFDC1, PRUNE2, PSG1, PSG5, PSMG2, PTGER2, PTGFRN, PTGS1, PTGS2, PTK7, PTN, PTPRE, RAB20, RAB36, RAB38, RAB39A, RAB6B, RABL3, RAET1E, RALYL, RAP1GAP2, RASA3, RASGRP3, RASL11B, RASSF5, RBFA, RBP7, RBPMS, RCHY1, REPIN1, RETREG1, RGCC, RHBDL2, RHEBL1, RHOF, RHOJ, RIPOR2, RNF157, ROBO1, ROR1, RPL38, RSAD2, RTL8B, RUMY3, RYR2, S100A2, S1PR5, SACK1H, SALL2, SALL4, SAMD10, SAMD9L, SARDH, SBSPON, SCG2, SDC2, SDK1, SEC14L6, SEMA5A, SEMA6A, SERPINB2, SERPING1, SEZ6, SH2D1B, SH3RF3, SH3TC2, SHISA2, SHROOM2, SHROOM3, SIPA1L2, SKAP1, SLC12A8, SLC16A14, SLC16A4, SLC16A6, SLC16A9, SLC19A3, SLC25A37, SLC2A5, SLC38A4, SLC40A1, SLC43A2, SLC66A2, SLC7A5, SMAD9, SMARCD3, SMIM19, SNTB1, SOAT2, SOX4, SOX9, SP6, SPHK1, SPOCK1, SPRY4, SPTLC3, ST3GAL1, ST6GALNAC2, ST6GALNAC5, STAP2, STAT4, STAT5A, STC1, STC2, STK32B, STOX2, STX11, SVIL, SYCP2L, SYNE3, TAS2R10, TBX15, TCF7, TEK, TENT5A, TFR2, TGFBI, TGFBR2, THRB, THSD7B, TIMP2, TIMP3, TINAGL1, TLR4, TM2D2, TMEM130, TMEM140, TMEM229B, TMEM255A, TMEM47, TMSB15A, TNFAIP2, TNFRSF9, TNFSF18, TNS3, TOX, TP73, TPK1, TRANK1, TRERF1, TRIM22, TRIM61, TRPC6, TSPAN13, TSPAN14, TTYH2, TUBA4A, TUBB2B, TWIST1, TWIST2, TXNL4A, UBXN8, ULK2, UNC13D, UPP1, VCAM1, VDR, VEGFB, VGLL2, VWF, WNT5A, WWC3, XIRP2, XPC, XPO4, ZC4H2, ZFAT, ZFP92, ZFYVE21, ZKSCAN7, ZNF236, ZNF256, ZNF395, ZNF418, ZNF425, ZNF525, ZNF585A, ZNF597, ZNF608, ZNF610, ZNF662, ZNF703, ZNF71, ZNF813, ZNF860, ZNF880

Column: 41467_2018_5010_MOESM7_ESM.xlsx-overlap-XPC-negatively_regulated_genes_untreated_vs_ATRA
Caption: transcriptional impact of the DNA repair factor XPC. Since XPC is not involved in TC-NER2**5**  Supplementary Data 5
Genes (11): CRIM1, FGF18, HOXA10, HOXA9, ITPR2, LMO4, LURAP1L, MMP16, SH3BGR, SSTR1, TICAM2

Column: 41467_2018_5010_MOESM7_ESM.xlsx-overlap-XPC-positively_regulated_genes_untreated_vs_ATRA
Caption: transcriptional impact of the DNA repair factor XPC. Since XPC is not involved in TC-NER2**5**  Supplementary Data 5
Genes (35): ADAMTSL4, ADISSP, ANKRD2, ANKRD33B, BMP4, CAVIN2, CCDC85C, CDCA2, CELSR1, CYRIB, GCNT1, GPR37, H2AC17, H2AC25, H2AC8, H3C12, H3C4, HERC5, ITPKB, KIF13B, LRATD2, LRRC45, NEURL1B, NINJ1, PAPLN, PARP12, PDGFB, PRUNE2, SARDH, SLC40A1, STX11, SYCP2L, TUBB2B, XPC, ZDHHC12
